Paper: PMC8212885
Gene lists read by software from the paper's tables and supplementary files (Rummagene). Names were converted to human gene symbols, whatever the organism studied; row order is not kept.

Column: fcimb-11-595554.nxml--Protein_SN
Caption: it pertains to the TB vs LTBI and the LTBI vs NCC comparisons ( **Table 2**)  Differentially abundant proteins (LTBI vs NCC)LMNB1RNASET2NUCB1TSPOLDHBSPRR3
Genes (6): LMNB1, LDHB, NUCB1, TSPO, SPRR3, RNASET2

Column: Table_2.xlsx-Data_for_Volcano_Plot_Fig_4-Unnamed_1
Caption: proteins are displayed in the Volcano Plot of Figure 4 and listed in the **Supplementary File S5**  Click here for additional data file
Genes (101): C4BPA, S100A14, SPRR2E, ANXA5, HSPB1, APOB, JUP, ALDH3A1, H4C1, EEF2, IL1RN, ERO1A, CA6, CLU, CHI3L1, APOD, GSTP1, CD177, TTR, BPIFA2, CAT, SERPINB1, GCA, HPX, DSP, ANXA11, SERPINA3, MMP8, MSN, IVL, YWHAZ, FTH1, KRT4, CPNE3, ZG16B, TGM1, LMNA, PGD, GSR, SFN, ALDOA, ORM1, PLBD1, RNPEP, DYSF, CRP, MUC7, CALML3, SERPINA1, APOA1, SERPINF2, B2M, LPO, EHD1, HP, SPRR1B, MNDA, KLK10, KRT6B, MUC5AC, A2ML1, ANXA3, SPRR3, C4B, SOD2, APCS, SERPING1, VTN, CST5, PGLYRP1, DSG3, CRNN, RNASE4, MPO, C9, ORM2, NCCRP1, LCN15, APMAP, FGB, ANXA6, SCGB1D1, STOM, BST1, S100A10, TGM3, PPL, LGALS7, PRDX1, TPM3, CYBB, ANXA4, S100A7, SERPINB10, HSP90AA1, SPRR1A, SCGB2A1, TXN, FABP5, ITGB2, S100A2

Column: DataSheet_1.xlsx-C_MaxQuant-all_proteins-Unnamed_3
Caption: et al., 2018; Teklu et al., 2018b, a subset of which are included in **Supplementary File S1**  Click here for additional data file
Genes (1014): GNS, KCTD12, OTUB1, FGR, NAPRT, G6PD, RAB7A, TCIRG1, RNASE4, DECR1, VTN, PRB1, ECH1, FUCA1, KRTAP13-2, CNN2, TUBA1B, NDRG1, RPL31, RHOG, H1-4, ACTBL2, ARAP1, CES2, HSP90AB1, PLG, COL6A3, TMOD3, PRB3, DES, SERPINB3, FTH1, APOB, PRG2, S100A9, SERPINB10, BPIFA1, YWHAE, CD63, BASP1, PDXK, PRDX5, LPO, HLA-DRA, GLRX, PI3, HK1, ACADVL, ARPC3, EPX, PYCARD, CLCA4, CRNN, ATP5PO, ARL8B, ANXA6, RNASE3, SERPINB5, GPI, PCBD1, FGG, VDAC1, CYBB, RPS23, HSPE1, FASN, ACTA1, HEXB, HPR, NAGLU, KHSRP, HLA-A, GBP5, BIN2, GSS, LILRA3, CAND1, HSD17B10, FKBP1A, SH3BGRL3, FAH, SURF4, CYCS, CLIC3, MYOZ1, CRP, AKR1B10, EFEMP1, FCN1, LCN2, DNAJC3, CPN2, PRB2, IQGAP1, SELENBP1, FSTL1, PDIA4, HSPA9, SCFD1, CALML5, PGLS, PSME2, VIM, CR1, CD59, IGFALS, HNRNPK, KLK13, HNRNPD, HPX, RPS4X, PGAM1, RPS18, H6PD, CHP1, GNB1, TAPBP, MUC4, SLC25A11, TAP1, HNRNPA2B1, VPS35, RPS15A, MTCH2, ICAM3, ATP5PB, SERPINA4, APOD, SERPINA5, HLA-B, SFTPB, CFI, TMEM33, FLNA, RPS2, ALDH1A1, KRTDAP, LACRT, AHSG, ALOX15, HOPX, QPCT, ZFP91, RPS15, EPPK1, ST6GALNAC1, COPS3, RAB25, DSP, CFL1, EIF3A, LYPD2, MCEMP1, TACSTD2, MPO, CRYAB, RPLP1, ACTR3, FABP5, EPB42, RAP1B, PSMA2, C4B, TUBB6, PDCD6, ATP2A2, EPS8L1, HTN1, TSPO, LBP, EBP, KRT6B, LTA4H, ITGAX, HEBP2, ATP5F1A, RPS7, GAA, SH3BGRL, ATAD2, PKM, CA2, TPI1, RPL7, UMOD, RPL23, H2AC6, FCGBP, BPI, SERBP1, ARG1, SERPINB6, RAB2A, XRCC6, CA1, CYBA, TF, CPNE3, PPL, GAK, MAL2, ALOX5, SCGB3A2, PRKDC, FOLR1, PSMA6, ANXA1, MGAM, PRG4, LCN1, H3C1, HLA-DQB1, PEA15, ENO1, SFN, SERPINC1, CCDC91, GSTK1, TUBA1C, SERPINF1, CAPZB, RAC2, NT5C2, HSPB1, COPB2, MYL3, SYK, TGM1, C1R, CLCA1, ARPC2, RPSA, MUC1, LDHA, TYMP, FTL, EEF2, STATH, RNH1, MYH14, TSG101, CFP, SBSN, KLK10, RPS12, ELOVL1, GNAI2, CD53, CHCHD3, GCA, DYSF, AZU1, OXSR1, FGB, RARRES1, TPM3, SCGB3A1, LAP3, CTNNA1, GP2, MMP9, GRN, CPPED1, SCP2, HBB, GLUL, MAN2B1, GANAB, DIAPH1, H4C1, NAGK, RPL11, FN1, PGK1, GPX4, SNRPF, CD5L, S100A2, SOD2, CLIC1, MUC5AC, DPP7, PRKCD, GSR, ASAH1, SCEL, BLVRB, CST2, CFH, RPL18A, SYPL1, PEPD, LAMP1, PRSS8, APMAP, ITGB2, SNRPD3, SIL1, CRISP3, ANP32E, PARK7, RNPEP, GPRC5A, CD55, GALNS, SRP14, GNAS, HGS, KPNA4, MYADM, MME, F11R, MT-ATP6, PZP, MGP, RHCG, LYPD3, DDOST, LGALS1, PRCP, CYP8B1, PROM1, HSP90B1, SLC25A3, BPIFA2, ERP44, KRT76, RPS8, MAP2K3, PTPRJ, LCN15, CBR1, AKR1A1, PRH1, MYH2, IFI30, ALDH2, CST4, TMEM256, PRDX4, HADHB, LGALS3BP, HK3, SLPI, RAN, GLRX3, SMR3A, RPL7A, AMY2B, VDAC3, TXN, HNRNPF, SPRR2D, GOT1, VAT1, PSCA, OPRPN, ARHGDIA, STXBP5, HSPG2, KLKB1, SLC4A1, SOD1, CAPZA2, HSPA5, CDC42, CHI3L2, SAA1, TMSB4X, COL6A2, MDH2, PRR4, MYL11, CD44, WFDC2, KLK6, PHB1, HMGB2, COMMD9, PADI2, CTSC, H1-3, MMP1, PGM1, S100A7, DPP4, IVL, GDI2, PFKL, CAP1, CST5, SKAP2, C8G, PRDX2, ACAA1, TFF2, GOT2, CCT4, CTSG, ANXA5, HRG, LYPLA1, SPRR3, YWHAZ, ANXA4, BID, TMBIM1, MUC16, TUBA4A, ACAT1, CEP95, ANXA8, CDA, SERPINI1, NPM1, C16orf89, TMCO1, HPRT1, NAPA, RPN1, CPE, EEF1G, EHD1, ARPC5, TMPRSS11B, HSPD1, CALU, CCT3, ECM1, SPTB, LYN, PRIM2, HBD, SERPING1, PSME1, TMSB10, CTSL, AGT, EPHX1, PLP2, ME2, PPIB, CTSB, MMP8, SOD3, PTX3, ALDOA, LY6D, HSBP1, UBE2L3, SSR1, ST6GAL1, CTSZ, SUB1, ZNF185, SPTBN1, PGLYRP1, P2RY13, SCGB1D1, PRR11, DEFA1, DCXR, PDIA6, VNN2, EVPL, CEACAM6, CDH1, B4GALT1, NHERF1, HYOU1, DEFA4, PLA2G2A, FBP1, RPN2, TFF1, PLEC, CALML3, RPL28, CAPNS1, CAPN2, NPC2, ARHGDIB, GBP6, TCN1, PSMA3, VKORC1, RPS25, PRKCB, CALM1, RPL14, H1-2, PPP1CB, CAPG, HBA1, SETX, TGM3, CD177, SPRR2B, IL36A, NCCRP1, MYO1F, FERMT3, LMAN2, AP2B1, CTSH, PSAP, PTPRC, MACROH2A1, MUC2, GYG1, SLC25A5, ACTN2, PPP2R1A, NPEPPS, MNDA, JUP, PLAC8, PHB2, NOS2, TNC, ARHGAP1, TCHH, NCSTN, SERPIND1, GSTO1, RPL22, LRG1, CTSD, RPL18, RAB10, H1-5, SCGB1A1, AQP5, LAMP2, C1QB, CLU, ADH7, GM2A, APOH, MIF, TSPAN1, RAB27A, STXBP2, SYNGR2, FAM120C, YWHAG, BPIFB2, TPP1, SFRP1, RPS3A, F2, ANXA8L1, RPL6, SERPINB2, LGALS7, RPS3, LGALS9, ESYT1, ITGAL, SPRR2E, HNRNPL, SPRR1A, CORO1A, FPR1, CKMT1A, HTRA1, CYRIB, PDCD6IP, PRDX1, RPS6, CKM, CP, C9, OLR1, ITIH4, S100A16, ERLIN2, KLK1, TLN1, TTN, PSMB3, PDLIM5, BPGM, LBR, STEAP4, BTD, C1QA, NCF4, ZG16B, ALDH9A1, C1QC, PFN1, CLTC, LMNB1, LGALS3, RNASE2, IMPDH2, RNASET2, SLC75A1, HLA-DRB1, CALR, CNFN, OSTC, TSN, DBI, YWHAQ, TFF3, ERO1A, OSTF1, GPATCH8, FLOT2, SPRR1B, PLSCR1, HNRNPR, MYL6, GCNT3, AGA, SERPINA3, S100A11, ATP5MF, PCYOX1, C1S, ANXA7, HADHA, CSTA, UQCRC2, BPIFB1, RPL35, P4HB, TXNDC5, COPA, FCER1G, PRG3, CPNE2, RPS10, SNRPD1, CAPN1, S100P, ECHS1, FLOT1, KLK11, BLMH, ARPC4, DHX9, RPTN, C7, APEH, YWHAB, CST1, FAM3D, HM13, ACTB, HABP2, SLC34A2, RTN4, BPIFB4, PSMB4, TXNRD1, OLFM4, LTF, ANG, NIBAN2, RAB31, WDR1, DSG1, DMBT1, COX7A2, KCNAB2, KRT18, C4BPA, ACTG1, SDCBP, ELANE, LIPF, KPNB1, TMED7, CPXM2, MSN, C3, MAP3K1, NAPSA, WARS1, FGA, C6orf58, SLC44A4, S100A8, QSOX1, APOA1, LDHB, RPS13, PRKAR1A, SERPINB13, TKT, SPRR2F, PGD, EIF3F, PARP12, PADI4, PCBP1, DSC2, ACTN4, NUCB1, CAMP, SPARCL1, MYH9, RACK1, NAMPT, ACADM, KRTAP24-1, CFB, MT-CO2, HSD17B4, S100A4, CUTA, NUCB2, APOA2, SMIM22, CES1, CANX, HSPA6, ALOX5AP, TMEM14C, RPS11, APOE, MYH1, PLIN3, PRKCSH, ORM2, TRIM29, ANXA3, HADH, ANK1, COX5A, YWHAH, A2M, BTF3, CKB, PGC, EEF1D, PYGL, FIS1, PEBP1, DYNC1H1, RPL30, SNRPD2, ERAP1, CHI3L1, SNRPE, PSMB8, PSMC1, B2M, ANGPT4, HEXA, TIMP1, MSLN, ORM1, SPA17, SLC3A2, HNRNPM, STT3A, S100A14, C2, PIP, RBP4, SORL1, SERPINA6, WHAMM, CAPS, BTK, PKP1, CEACAM1, PCBP2, PROS1, MAB21L4, CA4, RPS5, FLNC, TMC5, LYZ, CSTB, CPNE1, TMED10, MDH1, PAICS, ARHGAP45, APRT, BZW1, ACTN3, PRSS57, SFTPD, ADAM10, GGH, PLTP, PLEKHO2, UGP2, ITLN1, AHNAK, VDAC2, ACTR2, CIB1, FAM3C, CNDP2, FCAR, IL1RN, TWF2, CCL28, JCHAIN, SERPINB1, LMNA, PRB4, CEACAM8, MICAL1, H3-3A, DAD1, PTMA, ESD, PIGR, S100A6, EEF1B2, HSPA8, CA6, AMY1A, CS, CHIT1, PRTN3, APCS, UNC13D, RUVBL1, PSMA4, TFRC, BPIFB3, OLA1, ACADS, RPLP2, CHAD, HMGCL, ALDOC, ITIH1, UBA1, ATP6V1B2, KRT4, KNG1, AZGP1, COX6B1, HSP90AA1, ARHGEF1, PPP1R7, C6, PON1, SERPINF2, LCP1, ANXA11, PRDX3, CAPZA1, PNP, MUC7, LY6G6C, PLS3, SAMHD1, UBXN1, GYS1, RPS9, LPCAT2, DDX39B, RPL3, MUC5B, IPO5, ATP5MG, ATP5F1B, GSTP1, SLC44A2, PSMD5, PSMB9, FOLR3, TALDO1, COL6A1, RPS16, BST1, S100PBP, LASP1, TMPRSS11D, ACSL1, APEX1, AHCY, CCT7, VCL, PDIA3, IDH2, S100A12, PSMA5, C5, TOM1, PTPN6, GLIPR2, ATP2A1, GPX3, SERPINB4, ALDH3A1, AFM, EFHD2, A1BG, SMR3B, PLBD1, PTBP1, GRHPR, COX5B, VCP, CFHR1, KLK12, ALDH3B1, PSMA1, MYH7, HSD17B11, A2ML1, NCF2, GC, RPL13, GAPDH, TAGLN2, DARS1, DSTN, ITGAM, IGLL1, STAT1, ALDH4A1, CTBS, CD81, PKP3, ENDOU, COPG2, DDX3X, HCK, MVP, ATP6AP2, TUFM, STOM, HP, TTR, ACTN1, SAA2, PSMB2, C4A, DPY30, FCGR3B, CXCL17, ALAD, COX4I1, RETN, PPIA, H2AC21, CST3, RAB43, NDUFB9, SCGB2A1, AMBP, VASP, SPTAN1, EZR, SQOR, TGFBI, GMFG, RPL24, SPRR2A, MSMB, PTPA, TPT1, ILF2, ETHE1, LPA, ALPL, IGFBP7, HMGN2, SPTA1, TPM1, PRR27, C8A, RPL4, CAT, PAM, DSG3, CD14, ARPC1B, GOLM1, RNASE1, PGM2, CROCC, ERP29, PRDX6, NLRC4, PLEK, ANPEP, CREG1, RPL5, ABRACL, AK2, SNRNP70, CTSS, SERPINA1, IGFBP2, ARF4, RPL12, FDCSP, RMDN3, CAB39, CLC, RP2, HNRNPC, CEACAM5, CD9, NHERF2, PSMB1, TUBB, S100A10, TMED9

Column: DataSheet_1.xlsx-D_MaxQuant-432_filtered_protei-Unnamed_81
Caption: et al., 2018; Teklu et al., 2018b, a subset of which are included in **Supplementary File S1**  Click here for additional data file
Genes (358): SERPINB13, S100A7, S100P, PRDX5, VASP, CAPN1, MUC16, MMP8, ALDH1A1, SCGB1A1, LGALS3, RPL4, ANXA1, PSAP, PRTN3, SPRR1B, GPI, PSME1, PLP2, CYBB, CD9, BPIFA2, LGALS7, CRISP3, MCEMP1, RPL22, LMAN2, C1QC, ALOX5AP, MUC2, ZG16B, HSP90AB1, RNASE4, CHIT1, CSTA, TALDO1, COPG2, MSLN, LCP1, ANXA5, SLPI, BPI, IVL, CORO1A, PRG2, ARHGDIA, S100A16, RHCG, MYADM, SQOR, FCGBP, RAC2, HSP90AA1, PLTP, LTA4H, H4C1, EHD1, PGLYRP1, RPL18, S100A6, S100A12, FGR, KLK13, CHI3L1, GSR, VDAC1, CEACAM1, RAB10, CRP, FLNA, TGM3, YWHAZ, FABP5, TKT, ARPC3, ATP5MF, LYZ, KNG1, ALOX5, CEACAM8, CST4, COX7A2, TAGLN2, ACSL1, GLIPR2, CAP1, WHAMM, SFN, RPLP2, MUC5B, TPI1, MPO, PRDX4, LGALS3BP, PTPRC, MDH2, FGG, C6orf58, ARPC4, LDHB, LPO, GDI2, BPIFB2, IL36A, CALML5, CTSD, ACTR3, UGP2, GSTO1, RNASE2, EPX, FTH1, BPIFB1, GOT2, YWHAE, VIM, KRT4, P4HB, CSTB, ANXA11, PIP, TXN, GNB1, EFHD2, CST2, SCGB3A2, LRG1, PPIA, CFH, CTSB, MUC1, PDIA3, DEFA1, RNASE3, CST5, SERPINA6, HBA1, PRB3, HRG, MYL6, IL1RN, WDR1, IDH2, TCN1, PCBP1, ITGB2, PRSS8, ARG1, HEXB, C4B, DSG3, TMPRSS11B, SLC25A5, MMP9, PRDX3, MSN, RAP1B, TUBB, ACTN1, FAM3D, TGM1, SERPINB1, NAMPT, RNPEP, PLBD1, S100A11, EEF2, MNDA, JCHAIN, B2M, ALDH3A1, SMR3B, LCN1, CXCL17, ACTR2, MACROH2A1, BASP1, HBB, APMAP, ARPC2, CAMP, S100A8, PKM, A2ML1, ORM1, JUP, CLIC1, PDIA6, RPL6, C1QB, CAT, VCP, PPP2R1A, STOM, SERPING1, CAPZB, RACK1, KLK10, SERPINB10, APEX1, APOD, FN1, CALR, NPC2, GSTP1, RETN, NCCRP1, FDCSP, YWHAB, PADI4, PPL, CANX, BST1, CALM1, MDH1, CAPZA1, LCN15, PHB2, PRDX6, DSP, APCS, AHSG, S100A14, ITGAM, LTF, GBP6, CST3, HSPA8, ENO1, S100A9, TSPO, MUC7, ERO1A, VCL, MGAM, C3, CYBA, SYPL1, SPRR3, CD59, PDCD6IP, RNASET2, SPRR1A, MT-CO2, PPIB, TUBA1C, HSPA6, TIMP1, PRDX1, NUCB1, PKP1, GAPDH, DMBT1, CFB, HBD, ANXA3, PGAM1, PNP, AZU1, LMNB1, TTR, CLU, ACTG1, EVPL, SOD2, SH3BGRL, NCF4, ACTN4, LCN2, LDHA, FOLR3, KLK1, ECM1, SCGB1D1, CPNE3, TFF3, CA6, GRN, MIF, ALDH3B1, SERPINA3, ANPEP, GNAI2, SERPINB6, ARHGDIB, FGB, BPIFB4, RARRES1, GCA, PGD, ORM2, ANXA4, MUC5AC, EEF1G, ATP5F1A, QSOX1, RPS16, TMSB4X, IQGAP1, PGK1, SPRR2E, SERPINA1, CP, S100A2, TF, VAT1, G6PD, VDAC2, FTL, S100A4, MUC4, HSPA5, TPM3, ANXA6, CALML3, GLUL, CRNN, ATP5F1B, SERPINB5, ELANE, ALDOA, CD55, SCGB2A1, LMNA, HP, CD177, PIGR, MYH9, ARPC5, HSPB1, DYSF, CFL1, PI3, AZGP1, AMY1A, S100A10, MT-ATP6, FERMT3, CHAD, BPIFA1, CTSG, SPRR2F, ASAH1, GLRX, KRT76, SFTPB, SERPINB3, CLTC, HSP90B1, KLK11, EZR, MSMB, SPRR2B, HPX, HK3, ALDOC, TMPRSS11D, FGA

Column: DataSheet_1.xlsx-D_MaxQuant-432_filtered_protei-Unnamed_83
Caption: et al., 2018; Teklu et al., 2018b, a subset of which are included in **Supplementary File S1**  Click here for additional data file
Genes (15): PLG, SERPINF2, VTN, A1BG, APOA1, C4BPA, APOH, A2M, PFN1, C9, ITIH4, KRT6B, SERPINC1, APOB, SERPINF1

Column: DataSheet_2.xlsx-A_PTB_vs_LTBI-Unnamed_89; DataSheet_2.xlsx-C_LTBI_vs_NCC-Unnamed_88
Caption: LC-MS/MS data. The numbers pertain to proteins with at least two unique peptides ( **Supplementary File S2**)  Click here for additional data file
Genes (375): ARPC3, BPIFA1, LCP1, MGAM, CRISP3, ARHGDIA, MNDA, IDH2, CST4, RPL6, SCGB1D1, MCEMP1, MUC4, CST5, ACSL1, S100P, S100A10, PRDX1, TPI1, VCP, COX7A2, MT-ATP6, CRNN, BPI, PGLYRP1, GPI, A2M, ANXA1, ELANE, PKM, TCN1, LDHB, HSP90B1, SPRR1A, CAPZA1, PLTP, A1BG, FDCSP, SERPINB6, BPIFB2, S100A6, MSLN, TALDO1, SLPI, NAMPT, LDHA, CD177, CHIT1, PGAM1, CTSG, GNB1, CD59, DSP, STOM, CAPN1, ANPEP, CPNE3, TSPO, PRDX3, FN1, CAP1, HSP90AB1, ALDH3B1, RARRES1, C4A, GLRX, DSG3, LYZ, CANX, ECM1, SERPINB3, FCGBP, CD9, ANXA3, CSTA, SPRR2E, SOD2, TGM1, PRDX6, NCF4, TGM3, MIF, ACTN1, SLC25A5, PPIB, TAGLN2, HPX, TF, FGA, MDH1, APOB, RNPEP, C9, ENO1, RPL22, SCGB2A1, ACTR3, ANXA4, IVL, HSP90AA1, BPIFA2, TUBA1C, PHB2, CALML5, MYADM, ITGAM, CST3, FABP5, FAM3D, GSTO1, CHAD, ARG1, GSTP1, BPIFB1, EVPL, SH3BGRL, CFH, ANXA11, HSPB1, ALDOC, SERPINF2, ERO1A, VTN, C1QB, CAPZB, ALDH1A1, CYBB, ITGB2, NPC2, ALOX5, ITIH4, IQGAP1, C6orf58, FTH1, SERPINA6, MUC5AC, H4C1, ANXA5, PSAP, CFB, APEX1, EEF1G, MUC5B, KRT76, HP, ATP5F1A, MPO, KLK11, VIM, ARPC5, B2M, MMP8, CYBA, CXCL17, GC, JCHAIN, MMP9, EEF2, BST1, CST2, S100A7, HBA1, GNAI2, PRDX5, LRG1, LCN1, LMAN2, MUC1, MSN, SCGB3A2, NUCB1, RPLP2, GRN, PRB3, SCGB1A1, ALDOA, AZGP1, CAMP, DMBT1, CEACAM1, CHI3L1, GLUL, PNP, FOLR3, LMNB1, PPL, PGD, SERPINB10, ANXA6, QSOX1, PRSS8, ORM2, PSME1, CEACAM8, HSPA8, AHSG, S100A8, TMSB4X, FGB, ATP5MF, WHAMM, RHCG, BPIFB4, GBP6, JUP, HEXB, APOH, C4BPA, CLU, CTSB, RAP1B, PRTN3, SPRR2F, EZR, S100A11, S100A2, VASP, RNASE3, SERPINF1, ACTR2, IL36A, MUC16, APMAP, RNASE2, TFF3, ARPC4, SERPINC1, HBD, SERPINA1, KLK1, LCN15, LGALS7, LGALS3, ASAH1, S100A14, AZU1, RPS16, CFL1, ALDH3A1, CALM1, HSPA6, MYL6, PRDX4, LTF, BASP1, MUC7, TTR, ARHGDIB, MDH2, RNASE4, TUBB, CSTB, ATP5F1B, FGG, SFN, SERPINB13, UGP2, S100A4, CLIC1, GCA, LCN2, S100A16, AMY1A, PLG, S100A12, ZG16B, RPL4, MACROH2A1, C1QC, HRG, FTL, CA6, HBB, SMR3B, CTSD, PGK1, GDI2, LMNA, MSMB, PKP1, TPM3, PCBP1, CLTC, TKT, RAC2, SERPING1, ACTG1, SPRR2B, S100A9, EHD1, G6PD, PDIA3, COPG2, KLK10, ARPC2, SERPINA3, YWHAZ, FERMT3, PI3, PDCD6IP, GOT2, RETN, MUC2, CD55, RPL18, YWHAE, SFTPB, KRT4, CP, SPRR3, LGALS3BP, APOA1, PFN1, SPRR1B, SQOR, DEFA1, PADI4, KLK13, SERPINB1, SYPL1, HSPA5, PLBD1, PRG2, HK3, C4B, RACK1, CRP, FLNA, PLP2, ORM1, P4HB, VAT1, APCS, KNG1, EFHD2, LPO, ALOX5AP, A2ML1, CALML3, CAT, PIP, RAB10, YWHAB, GLIPR2, PIGR, EPX, APOD, MT-CO2, MYH9, TMPRSS11D, VDAC2, PPP2R1A, PTPRC, PDIA6, ACTN4, TMPRSS11B, NCCRP1, VDAC1, SERPINB5, DYSF, VCL, TXN, WDR1, CORO1A, GAPDH, TIMP1, KRT6B, CALR, PPIA, FGR, IL1RN, LTA4H, RNASET2, GSR, C3

Column: Table_3.xlsx-Data_for_Volcano_Plot_Fig_8-Unnamed_1
Caption: (MPO). Detailed data on protein quantification, tissue localizations, and functional roles are presented in **Supplementary File S6**  Click here for additional data file
Genes (21): LGALS3, NCF4, RPS16, SERPINA3, LDHB, APMAP, RNASET2, PLBD1, PSAP, TSPO, PCBP1, S100A4, LMNB1, LGALS3BP, H4C1, CPNE3, ANXA5, RETN, SPRR3, G6PD, NUCB1
